Paper: PMC12453066
Gene lists read by software from the paper's tables and supplementary files (Rummagene). Names were converted to human gene symbols, whatever the organism studied; row order is not kept.

Column: iovs-66-12-48.nxml-Table_2-Primers
Genes (5): ACTA2, FN1, MMP3, MMP9, TIMP1
